Paper: PMC9438153
Source: Rummagene, which extracts columns of genes from supplementary tables. Genes are given as human symbols even where the study used another organism, and not in the table's order.

Column: 13287_2022_Article_3137.nxml--Gene_symbol
Caption: The biological process of SASP, demonstrated in Additional file 2: Fig. S**1**  Expression of genes closely related to SASP in the transcriptomeTP53CDKN1A (P21)CDK2EHMT1EHMT2IL-6CXCL8 (IL-8)CEPBPIL1AC-JUNMMP-9TNFSERPINE1 (PAI)LMNB1CATGPX2MYC
Genes (12): CAT, CDK2, EHMT1, EHMT2, GPX2, IL1A, IL6, LMNB1, MMP9, MYC, TNF, TP53

Column: 13287_2022_3137_MOESM1_ESM.docx-0-Primer_name
Caption: analysed in triplicate. The primers used for this experiment are listed in Additional file **1**  Additional file 1: Table S1. Primer information for qRT-PCR
Genes (12): AREG, CCNG2, CDK4, CXCL8, EFNA1, EREG, FGF1, FGFR3, FN1, GAPDH, MAPK10, NGFR
